Source: Rummagene, which extracts columns of genes from supplementary tables. Genes are given as human symbols even where the study used another organism, and not in the table's order.

Genes (11): ANO2, CHD4, CTBS, DUSP16, IQSEC3, MANSC1, MYL1, NLRP9, OR51B4, PPP4R3A, VWF
Column: biomedicines-12-00244.nxml-Table_2-Gene

Paper: PMC10813271
